Paper: PMC6529539
Source: Rummagene, which extracts columns of genes from supplementary tables. Genes are given as human symbols even where the study used another organism, and not in the table's order.

Column: 41598_2019_43492_MOESM3_ESM.xls-Table_S2a-Table_S2a_Normalised_log2_data_of_OriGene_and_Montpellier_samples_profiled_using_the_standard_protocol_Normalised_to_HKs_RPL13a_PPIA_ZNF384; 41598_2019_43492_MOESM3_ESM.xls-Table_S2b-Table_S2b_Normlaised_log2_data_of_OriGene_and_Montpellier_samples_profiled_using_the_modified_protocol_Normalised_to_HKs_RPL13a_PPIA_ZNF384; 41598_2019_43492_MOESM3_ESM.xls-Table_S2d-Table_S2d_Normlaised_log2_data_of_OriGene_samples_profiled_for_the_reproducibility_of_the_modified_protocol_assay; 41598_2019_43492_MOESM10_ESM.xls-Table_S9b-Table_S9b_Normalised_log2_data_for_the_Montpellier_cohort_profiled_using_NanoCRCA; 41598_2019_43492_MOESM10_ESM.xls-Table_S9d-Table_S9d_Normalised_log2_data_of_Singapore_fresh_frozen_FF_cohort_profiled_using_NanoCRCA; and 7 more
Caption: RNA obtained from 22 CRCs from two different cohorts (Montpellier and OriGene; Supplementary Table **S2a**)  Supplementary Table S2
Genes (49): SFRP4, MET, SPINK4, EREG, MGP, MS4A12, KRT23, AQP8, CXCL9, BIRC3, KRT20, CXCL13, CA4, TFF3, CLDN8, ZG16, CEL, CLCA4, STAT1, MUC2, SLC4A4, SNAI2, COL10A1, AXIN2, ZEB1, TWIST1, CYP1B1, BHLHE41, IFIT3, TCN1, ACSL6, AREG, QPRT, PCSK1, MSRB3, CA1, PLEKHB1, FLNA, LY6G6D, ZEB2, IDO1, SFRP2, GZMA, CFTR, TAGLN, TFF1, REG4, TOX, PLAAT4

Column: 41598_2019_43492_MOESM2_ESM.xls-Table_S1d-Table_S1d_Gene_selection_for_NanoCRCA
Caption: relative costs and turnaround times of these platforms can be found in Supplementary Table S**1a**  Supplementary Table S1
Genes (760): DDX60, CA12, KCNK1, EDNRB, PDGFA, DHRS9, GPR160, PTGER4, ENPP2, GLT8D2, PBK, CRACD, ITM2A, DPYSL3, NCF2, FRMD6, KLF9, DAPK1, CWH43, GZMB, TMEM37, DACH1, LRATD1, MXRA5, DHRS11, CEACAM1, TMPRSS2, HOXA3, COL12A1, CPA3, CHI3L1, PLN, STYK1, SLITRK6, TNFSF9, CD53, PRRX1, CA2, MDFIC, IFI44, TMPRSS3, COL1A2, ITGB2, HLA-DPB1, HEPACAM2, UGT2B15, DSE, MUC4, LGALS2, ANKRD10, ADGRG6, TLCD4, MAF, PNMA2, LY96, AQP8, GNG4, PHACTR3, RSAD2, HLA-DRA, SMARCA1, PDGFC, PITX2, MSX2, LAMP2, APOC1, TRPM6, C2CD4A, PBLD, SLAIN1, TMEM47, CMBL, SSTR1, TCFL5, GNE, PMEPA1, MT1M, APOBEC3G, PDE9A, KRT23, APOLD1, MACC1, GPX3, NOX4, CDH11, CLDN3, EIF3B, IL1RN, GZMA, ZBTB10, SLC39A8, SCRN1, ZNRF3, PLPP4, KICS2, MGP, COL14A1, SERPINE2, MAP1B, GULP1, PLA2G4A, ITGAM, MFAP3L, GCNT3, CXCL9, APOE, SERPINF1, PMP22, SPINK5, A1CF, SPARCL1, PPP1R14D, SLAMF8, COL3A1, PRAP1, SOWAHA, CLDN18, E2F7, PHLDB2, APOL6, ZCCHC24, APCDD1, HMGCS2, KCNMA1, CHRDL1, RUNX2, DDC, NRXN3, TSPAN2, SI, ADAMDEC1, BCL11A, SPIN3, FCER1G, CADPS, DCN, RUBCNL, TNFAIP6, KYNU, PLAC8, CXCL11, FN1, SERPINB5, FRMD5, CD177, VAV3, SAMD9L, ACTG2, ANK2, FBN1, FERMT2, POU2AF1, ETV1, SPINK4, KLF4, VGLL3, SSPN, SEMA6D, AHCYL2, SLC60A1, DUSP4, TMEM144, ELAPOR1, CIBAR1, NXPE4, MUC1, MYEF2, APOD, GRM8, PAQR5, IGF1, SLC3A1, ZEB1, FLNA, CYP1B1, NXPE1, SYNM, FAS, TFF3, BEX4, SESN1, TFAP2A, XDH, REG1A, ABCB1, LAPTM5, MS4A6A, ST6GAL1, RDX, HUNK, SPARC, MMP28, OLFM4, SLC22A3, DMBT1, NOX1, PCDH7, CPS1, IFI44L, STC1, GIMAP6, ENPP3, ECM2, SYNPO2, CDH17, PSMB9, CEACAM7, FMO5, CXCL10, OLFML2B, BST2, CASP1, RNF186, EFEMP1, PRKAR2B, PCCA, HOXC6, LRRC2, IQGAP2, OTULINL, CHN2, ASPN, FAM3D, CTHRC1, C1QC, PFKFB2, GXYLT2, SLC44A4, BCL2L15, UBE2E2, TWIST1, TENT5C, RETREG1, ALOX5AP, MUC2, EIF5A, SRGN, ZIC2, GPC6, AQP3, QPCT, GGH, DEFA5, ELAVL2, CXCL12, SRPX, CPM, MELTF, RNF43, RAB27B, PLXNC1, CBX5, CCDC80, GBP5, CD36, COL5A2, RGS2, SCARA5, CLDN23, PLA2G7, TRIM22, TIMP2, RGS1, AZGP1, CLDN8, EDN3, COL6A3, MYL9, EPHB3, CFH, CBFA2T2, CLIP4, LY75, RBP1, POSTN, TOX, CXCL13, SPP1, ARSL, CERS6, CYP2B6, ANKRD40CL, GPR15LG, HIPK2, TYMS, CEACAM6, FLRT2, XAF1, FREM2, ST6GALNAC1, CCL8, ZEB2, CYP39A1, FARP1, ISX, FGFR2, PRR15, CD74, NTM, PARM1, CARMIL1, TGFB1I1, CD163, PLCB1, BIRC3, MAB21L2, TMT1A, PCSK1, GABRP, GEM, GLS, LAMA1, ENPP5, GSPT2, CACNA1D, IL17RD, INHBA, VSIG2, MUC5AC, SATB2, C1QB, IFI6, MT1E, C11orf96, WIF1, FPR3, NR1D2, SLC2A3, CTTNBP2, CD14, NR1I2, HSD17B2, FNDC1, TBC1D9, UGT2B17, HHLA2, OAS2, MYRIP, IFIT2, CDC6, TSPAN12, GPA33, PDZK1IP1, PTCH1, FGFR3, TIMP3, MICB, FGL2, CDHR5, CFD, TAGAP, MAP7D2, ARL4C, UGT2A3, SHISA2, CDHR1, TMEM150C, ANO1, CCL28, RORA, TAGLN, ISG15, PLCB4, ALOX5, FFAR4, CCN6, CNN1, CCL24, IGF2BP3, OXGR1, THBS2, MLPH, CEACAM5, ABI3BP, WFDC2, ANXA13, NRP1, POU2AF3, HSPA6, SCGB2A1, C9orf152, CEL, ANTXR1, REEP1, AMIGO2, HENMT1, TNC, AGR2, BCAS1, REG1B, CPE, ID4, WWTR1, PROX1, ERP27, STS, COL1A1, CLEC2B, S100A8, TMEM45A, SFRP1, ASB9, TNFRSF11A, DPYD, ARL14, REG4, IL1R2, TFF2, CALHM6, FCGBP, CA4, KRT80, SBSPON, LYZ, STON1, SLC28A3, LEFTY1, ATP8A1, PLEKHB1, MT1G, C3, BTN3A3, SERPINA1, CHP2, SEMG1, STX19, MS4A4A, BCAT1, CDCA7, SGK2, ADAM12, MATN2, PRUNE2, PAPPA, GDF15, CSF2RB, AKAP12, DES, KCTD12, ZG16, FSCN1, CLRN3, GUCY1A1, SAMSN1, FGGY, FYB1, SORBS1, MS4A12, SDC2, DPT, IDO1, KRT20, TPM2, SEMA6A, MPEG1, CMPK2, KLHL5, FOXA3, RBMS1, MT2A, MS4A7, BCL2A1, PMAIP1, RAB31, AEBP1, LRRC31, CD55, CXCL14, ADH1B, TREM1, NIBAN1, CCL5, RARRES1, MT1H, ITLN1, CLCA1, BHLHE41, LCP2, DUOX2, EPYC, CCL4, TCEA3, TPSAB1, DUOXA2, MALL, PTPRC, FAP, AREG, CFTR, HSD11B2, ADH1C, DEFA6, CAB39L, CTSV, PID1, TSPAN1, HLA-DMB, HSPA2, NEDD4L, VNN1, CTSK, IFIT3, RPL22L1, EVI2A, BGN, PLAGL1, PDZRN3, CALB1, MUC13, MEP1A, F3, QKI, FUT3, B3GNT7, CD69, ANXA1, BLNK, MITF, EDNRA, AKR1B10, LRIF1, LCK, WASF3, MT1F, PIWIL1, DPEP1, C5AR1, LY6E, GREM1, SPON1, RHBDL2, ITGBL1, SLAMF7, PLA2G2A, PAH, LY6G6D, EPB41L3, LIMA1, HSPA4L, FHL1, PLA2G12B, ZNF518B, SLC4A4, ZNF704, CLDN1, SLC26A3, LCN2, MNDA, TSPAN7, MMP11, GAS1, CCL2, IGFBP5, EPHA4, SGPP2, COL15A1, CRIP1, ZG16B, AP1S3, HLA-DMA, HMGA2, HOPX, REG3A, PCK1, PKIB, CEMIP, CDK6, TFF1, JCHAIN, ZNF165, PLA1A, CYBB, GBP1, TCN1, PRSS23, PTGIS, CYTIP, TRPA1, RASSF8, VCAM1, NR5A2, SOCS3, LRRC19, LHFPL6, COMP, COL10A1, RASEF, COL11A1, PPP1R14C, THBS1, CCL18, MFAP5, TC2N, QPRT, DDR2, PM20D2, NNMT, NEBL, EPDR1, FOXQ1, SDR16C5, C1QA, COL5A1, ANOS1, SELENBP1, MMP2, MUC12, TPSB2, SERPING1, PLAAT4, GALNT7, LMOD1, PIGR, ASCL2, ANXA10, COL6A2, RNF125, STAT1, ACSL6, DACT1, MMP12, FABP1, SAMD9, TBX3, SRPX2, ISLR, CAV2, GCG, ADAMTS2, PTPRO, TLR8, GBP4, COXFA4L3, IFIT1, FOXA1, CFL2, FAM169A, SPOCK1, HPGD, BASP1, BAG2, MYH11, LOX, SLC19A3, TNFRSF17, CNTN3, SRSF6, SCIN, SNAI2, CTSE, CDKN2B, AIM2, SLC16A9, PRKACB, HGD, TNS1, SRI, MYLK, GNLY, AHNAK2, MAOA, TOB1, NFIB, SFRP2, TOX3, APOBEC1, RBM6, TNFSF13B, SLC7A11, MT1X, HYCC1, PPP2R2C, FAM110C, ABAT, CXCR4, CD109, CYBRD1, FBLN1, GNB4, GUCY2C, SPINK1, VCAN, PTPRD, NEXN, NAT2, COL9A3, P2RY14, CLCA4, SULF1, SERPINE1, GIPC2, HDGFL3, ZFP36L2, GPALPP1, NR3C2, CD52, ADAMTS1, CCN1, EREG, DOCK8, MEIS2, CES1, CALD1, CA9, SLC1A1, ADTRP, FABP6, MUC20, ELOVL7, CYP4F3, HLA-DPA1, AOC3, DMD, MOCOS, TNMD, CLEC7A, ABCA8, HTRA1, CCN2, RETNLB, PLK2, HCLS1, EPSTI1, SMAD9, FCGR3B, TYROBP, MSRB3, MUC5B, L1TD1, KLK11, PRLR, ATP10B, LOXL1, HNRNPH1, ID1, MAP3K20, FIBIN, NR3C1, PSAT1, PYY, EPB41L4B, FRMD3, EVI2B, DNAJC6, ACE2, C1S, SLC26A2, AGR3, SELENOP, AXIN2, IFI16, MAFB, ANKRD37, SPAG1, ADRB1, GPNMB, CA1, SAMD12, FABP4, SFRP4

Column: 41598_2019_43492_MOESM2_ESM.xls-Table_S1d-Unnamed_7
Caption: relative costs and turnaround times of these platforms can be found in Supplementary Table S**1a**  Supplementary Table S1
Genes (38): PLAAT4, CXCL13, CA1, LY6G6D, CEL, ZEB1, TFF1, ZG16, CLDN8, ACSL6, BIRC3, COL10A1, CXCL9, AQP8, TOX, CLCA4, GZMA, SLC4A4, AXIN2, STAT1, QPRT, CA4, CYP1B1, REG4, MGP, ZEB2, TCN1, MUC2, IFIT3, MS4A12, SFRP4, SPINK4, TAGLN, AREG, IDO1, SFRP2, EREG, MSRB3
